Source: Rummagene, which extracts columns of genes from supplementary tables. Genes are given as human symbols even where the study used another organism, and not in the table's order.

Genes (13): MT-ATP6, MT-ATP8, MT-CO1, MT-CO2, MT-CO3, MT-CYB, MT-ND1, MT-ND2, MT-ND3, MT-ND4, MT-ND4L, MT-ND5, MT-ND6
Column: Table1.xlsx-Table_S4-Unnamed_4

Paper: PMC12497592
